Paper: PMC11982250
Gene lists read by software from the paper's tables and supplementary files (Rummagene). Names were converted to human gene symbols, whatever the organism studied; row order is not kept.

Column: 41467_2025_58585_MOESM4_ESM.xlsx-Supplementary_Table_2-Supplementary_Data_2_Differentially_Gene_Expression_Analysis_Results_for_Day_120_HNOs
Genes (50): APOE, CALR, CD24, CDCA7, CDH11, CDH4, CDKN1B, CHL1, CLMP, COMT, CST3, DDIT4, DNER, DSEL, EEF1A2, EGLN3, EPHA3, FAM181B, FUT9, GNG3, GPM6A, GRAMD1B, GRIA2, HLA-A, IER2, IFI44, IFI6, MAPK11, MDK, MICAL1, NFIA, NRP1, NT5C, NTRK2, OLFM2, PIAS2, PIK3R1, PLXNA4, RGS12, RORA, S100B, SALL3, SERPINE2, SMOC1, SPARCL1, STMN2, SYT4, TTC28, VEGFB, ZNF559

Column: 41467_2025_58585_MOESM5_ESM.xlsx-Supplementary_Table_3-Supplementary_Data_3_Differentially_Gene_Expression_Analysis_Results_for_Day_72_HNOs
Genes (33): ATF3, C1orf54, CADPS, CNN2, COMT, CRABP1, CSGALNACT2, EFNA5, FOXD1, GREB1, LGR4, LHX5, LIAT1, LRP2, MYADM, MYLK, NIBAN1, NME3, PCDH11X, PCDH19, PLA2G2C, PLP1, PPP1R1A, RARRES2, RGS16, RSPH9, SCD, SEC24D, SLC35D2, TSC22D3, TXNRD2, ZFP36, ZNF559
